Paper: PMC5136640
Source: Rummagene, which extracts columns of genes from supplementary tables. Genes are given as human symbols even where the study used another organism, and not in the table's order.

Column: SARCOMA2016-1390571.nxml--Symbol
Caption: The 16 mRNAs were commonly up- or downregulated by transfection of miR-100 and miR-125b (**Table 3**)  Genes commonly regulated by miRNA-100 and miRNA-125bRAB31SIRT5PIEZO1MAZMYBPHMYOCCBX6C6orf57IL1BPCLOLAMB3GDF15XDHKRT80SIGLEC15LCP2
Genes (16): CBX6, IL1B, SIGLEC15, SDHAF4, GDF15, KRT80, MAZ, LCP2, RAB31, SIRT5, PCLO, XDH, LAMB3, PIEZO1, MYOC, MYBPH

Column: 1390571.f1.xlsx-Supplementary_Table_4-Unnamed_2
Caption: List of supplementary materialsSupplementary ListSupplementary Figure 1Effects of expression of miR-100 and miR-125b on drug sensitivitySupplementary Figure 2 Effects of miR-100 and miR-125b on apoptosisSupplementary Table 1Expression data of six miRNAs by microarraySupplementary Table 2 Expression data of six miRNAs by qRT-PCRSupplementary Table 3 miRNAs changed sensitivity to chemotherapy drugsSupplementary Table 4Genes the expression of which was affected by miRNA-100 transfectionSupplementary Table 5Genes the expression of which was affected by miRNA-125b transfectionLegends of supplementary figuresSupplementary Figure 1Effects of expression of miR-100 and miR-125b on drug sensitivity. Expression of miR-100 and miR-125b was silenced in MNNG/HOS (A, B, C), 123B (D, E, F), and MG63 (G, H, I) cells, which were then exposed to methotrexate (A, D, G), doxorubicin (B, E, H), and cisplatin (C, F, I). IC50 values are summarized in Supplementary Table 3. Supplementary Figure 2Effects of miR-100 and miR-125b on apoptosis. Expression of apoptosis proteins was measured before and after transfection with miRNA-125b (A). Over-expression of miRNA-125b decreased expression of Bak1, p53, Caspase-2, MCL-1, PUMA, and PP2A catalytic α (A). miRNA-125b partially blocked the ability of methotrexate (MTX), doxorubicin (DOX), and cisplatin (CDDP) to suppress expression of Bak1 (B, upper panel), and induce cleaved PARP (B, middle panel). On the other hand, miR-100 inhibited the Rb pathway (C)
Genes (35): XDH, MYOC, IL1B, KRT80, SDHAF4, LAMB3, GJB3, CABP2, CBX6, RAB31, ANKRD1, AKR1B10, SEBOX, JAKMIP1, TMT1A, C2orf78, KRTAP5-4, PKIB, PCLO, PRF1, SIGLEC15, MYBPH, ADGRL3, NKAPL, LGSN, PLPPR5, AGO4, SPINT2, LCP2, SIRT5, SAXO6, PIEZO1, GDF15, MAZ, VWA5B1

Column: 1390571.f1.xlsx-Supplementary_Table_5-Unnamed_2
Genes (88): RCOR3, IL1B, ADGRG1, CATSPER1, MPP4, CHAC1, MYBPH, CNN2, IRAK1, EIF4E1B, FGFRL1, TMEM50A, XDH, GPER1, PPT2, ZNF469, KAZALD1, PADI3, CASTOR1, LAMB3, FZD8, PCTP, ANKRD52, PCSK1N, BCL2L10, FST, MYOC, AKR1C1, DCLK1, PCLO, SIGLEC15, UTS2, FUT1, PIK3R2, CYP1B1, CEBPG, SLC36A1, EFCC1, IGF2BP3, RAB26, SYN1, CCDC3, CCL2, BEGAIN, RASD1, PSEN2, FNBP1, SIRT5, PTPRQ, ID3, CTXN1, TRIB3, FUCA1, GDF15, NCS1, LCP2, CBX6, PLAAT4, MTFP1, KREMEN2, CH25H, LURAP1L, PIEZO1, CYB5R3, FNDC1, BLTP3A, FBXL16, KLHL41, CXCL8, RNF11, CXXC4, HES2, PPP1R2, TOX2, ERG28, FJX1, FAM25A, RAET1E, FAM107A, AMELY, MAZ, IFIT2, COXFA4L2, SDHAF4, KRT80, RAB31, ADAM12, ASNS
